Gene lists read by software from the paper's tables and supplementary files (Rummagene). Names were converted to human gene symbols, whatever the organism studied; row order is not kept.

Genes (983): DMXL1, CA5A, FABP4, CCR10, OR4D5, GLCE, TTN, KIF1B, TDRD1, SLC12A3, POLA1, VWC2, TOGARAM1, UBN2, RAB10, ADRA2B, ALS2, FLG, KCNB2, CAMSAP2, CCL21, RFC1, LCT, DPP6, MAP2K4, RTN4, ZNF480, SGIP1, DNAH2, ZNF585B, CTBP2, SMAD4, SDK2, NLRP8, PDE9A, PRR11, ADD3, ENPP4, MRTO4, KMT2B, NT5E, ZP2, SRP68, SMCHD1, AMY2A, SGK2, NLRP13, DDI2, IGFLR1, RNFT2, PRPF8, TNNI3, TMEM131L, ARAP1, CSMD3, DCLRE1C, TIGD5, NEK10, AHNAK, TBX5, FBXW7, TUBGCP6, FLRT2, UGGT2, HMGCR, ZNF638, FAT3, SCAF1, RGPD3, SF3B1, DYNC1H1, CSTF3, DNAH9, FLNA, CACNA1H, FAM181A, ZNF585A, PBX4, CRACD, KIF4B, BCAT1, TMPRSS11E, TEX15, ATP10B, TTC9, DNPEP, SLC6A2, PIGO, ZFHX4, ZBTB22, DGKK, ABCB5, FRMD7, LRBA, BIRC6, LILRB1, RHOA, ERBIN, ANKMY2, KLK15, PCBP3, RAB11FIP1, BYSL, DDHD2, IGF2R, SRGAP1, CKAP2L, COL4A5, HCN4, ZNF224, DDX55, PDZRN4, TSNARE1, CPB1, HECW2, GRID1, CD163L1, SERPINB2, CHRNB4, CUX2, AGAP4, DRP2, CTTNBP2, GABRB3, SETBP1, COL1A2, CYP3A5, TIAM1, DDX59, BRINP2, FREM2, ITSN2, ZNF777, UTRN, FCER1G, PTDSS1, TRADD, ABTB3, FAM184A, BACH1, ATR, ARID1A, SEPHS2, FMN2, NPTX2, CTSD, MYO18B, GOLPH3, ADGRD1, BIN2, CEPT1, SRFBP1, KANSL1, MKI67, LRP1, MAST4, IRAG1, MYOM2, CHAF1A, CD59, DGAT2, SORCS3, ADGRL2, RALGAPA2, PPIL2, KRTAP9-3, CLTB, ZFHX3, LRRC10, GRIN2B, WDR47, AACS, SYT2, GUCD1, BMPR1A, KLK2, TNRC18, DHRS9, C10orf71, TRDN, EPHB2, SLC12A4, C7, TGFBR2, BPTF, EPHA4, ZMYM3, OTOP3, MYO16, SLC52A1, PKDREJ, BAP1, TNXB, PIK3C2B, PRAME, DPYD, CDAN1, PPP2CA, NUP98, PRB1, C3, KHSRP, DST, SPEN, BCAM, ING1, ZNF114, MAP1B, DOCK7, PHLDB2, ADAMTS7, DNAH10, RNF43, FRYL, BDP1, KRT31, NCAPH, NR4A1, RBM33, CAND1, ANAPC7, TOP2B, SNAPC2, SLCO5A1, FAT2, DHX37, STXBP5L, APC, WDFY3, CMYA5, IKBKB, SERPINB10, PSME4, CACNA1E, UROC1, PPP1R3A, ZNF99, GPR151, PDE4DIP, KCNH3, NTRK1, PRKDC, OR10G7, OR11H1, CSMD2, ADAM29, SAXO6, EPC1, PRKCD, PLEC, NOP53, ZNF780A, PTPRF, NAA16, H3C11, EGF, SON, GRID2, SBNO2, MYOZ1, SPAG17, ITGB8, DSCAML1, FAF2, TTC31, WDR82, RGPD4, CNTNAP4, SYT3, C1QB, WDR3, VAV1, RAB3GAP2, PAG1, MYO10, PACSIN1, PRAMEF1, ZMIZ2, FAM13B, GRM1, TRIO, SERPINE1, FCN1, MUC4, ZFC3H1, FRMPD4, IRAG2, CYP11A1, ACIN1, C1QTNF1, ABL1, PLXNB1, HBB, GFER, HS3ST2, SRGAP3, ELAVL2, TSC2, RDH5, PHF3, CHMP1A, DNAH5, KRTAP11-1, RASGRF2, XPC, ATM, APCDD1, HEATR1, COL25A1, OR2M4, PCDHB13, TRAPPC9, ERCC6, DOP1A, OR5H1, BANP, ADAMTS20, PCDH11X, FARP1, CACNA1D, GPC5, QRICH2, USP17L2, KCNK2, KIF1A, GNS, DKC1, TGFBR1, PITPNM2, CHML, CCDC138, VPS11, ATP12A, DCHS1, PRODH2, CPLANE1, FLNC, NRXN3, NFAT5, PCDH15, RBM6, CTCF, ZEB2, PLK2, CFTR, TEX2, HIVEP1, ANXA1, DGKI, ARHGAP15, FAM135B, FAT4, ICE1, MYH7, TCERG1, SPHKAP, USP29, P4HA1, WNT3A, TMPRSS6, PPP1R9A, RBBP6, NKPD1, CATSPERD, SLC18A2, ZKSCAN2, CDH23, KDM5B, FSD2, TOX2, F13A1, SEC24C, KCNH4, CDC50A, REXO5, EEF1A1, BTG2, CELSR3, DNMT3B, TRIM49C, XRN1, AEBP1, VPS13B, BRAF, IARS1, OR6C76, PSG7, XYLT1, TGM4, LYZL4, DDHD1, ERICH3, ADAM2, F5, RIN2, CLTCL1, DCAF8L2, SDCBP, OR8B8, IGDCC3, TAOK2, ITGB4, KALRN, USP24, ACVR2A, FN1, PTPRB, DOCK1, UNC79, NSD3, INSR, AHRR, LRRK1, ATXN2L, RICTOR, PGM2, NBPF15, BARD1, OR4A47, GLB1L, ZNF470, CASP8, PCDH9, ATP10A, DENND4B, PRL, PEX5L, ABCA4, MROH6, MIDN, TRIP12, KIDINS220, PROSER3, RBMS1, METAP1, MEN1, TPR, CSTF2T, PKD1, GATA3, CNOT12, ATP2A1, COQ6, NR0B1, RETSAT, MUC5B, ZNF681, LRCH4, ABCA13, SACS, MEGF8, ACSS3, ANKRD24, ARHGAP5, NEK9, EP300, RAD21, BCAN, C4A, SALL1, CACNA1G, ZNRF4, KAT6A, ESPL1, CLCN2, AKT2, IL22RA1, NLRP10, POM121L12, PSD, OR2L13, PTPN12, DOCK10, TARS1, ACTN2, CEMIP, EPHA7, ATP2A2, ZNF799, EPPK1, ME2, FAM135A, SPEF2, ATXN10, RBM47, TPTE, DOCK2, SLC25A13, GOLGA6L10, SP140L, OR52D1, PES1, TMEM94, IGSF8, PLEKHA4, LCP1, LRCH1, IL1RAPL1, DSCAM, GRK2, HTR5A, RINT1, MACROH2A2, SMC5, ELAVL4, PKP2, TPP2, CCT7, PBRM1, GLIS3, ALCAM, KIF27, ZNF606, HSPG2, DNMT3A, CADPS2, ADAMTS3, BMP1, ZCCHC14, S1PR1, JCAD, TECTA, CD33, TCF4, DMBT1, BMP5, ENOX1, USP32, LAMA4, PSG3, PI4KA, UNC5C, KATNIP, ERBB2, CELF3, PREX1, CACNA1B, SKIC2, PCDHA9, KLF12, S100A3, LRCH3, CD8B, MAP3K21, TIPE2, TRHDE, PAX9, CARMIL1, PRKRA, EPB41, NLRP5, PCDH17, SVEP1, PDE3A, CCDC116, TNC, NBPF1, SNCAIP, COL6A1, FRMPD1, CCDC120, MEFV, MYH15, ENKD1, ENTPD8, SELENOW, IPO5, NUP210L, ANKRD17, AMZ2, RNF213, CEP350, GNAS, PRICKLE1, NCKAP5, MACF1, INCENP, NEURL4, TENM1, DUSP6, ASPM, OR5B17, ZNF85, PMEPA1, VKORC1, SMAD3, ADGRB1, BTAF1, SLC25A36, CNOT9, DAAM2, ITIH5, FBXL5, B3GALT2, COL22A1, KMT2C, ARHGEF39, OR8J3, CACNA1I, H6PD, CHD4, OR10A3, HLA-A, OR8B12, RTN4R, EIF4G3, HERC2, RTKN2, CPXM2, DEPDC1, KCNA1, SH3BP4, SERPINB7, ANO5, TEK, FBXW10, ROBO2, IRAK3, SEC16A, CLSTN3, PRAMEF18, MMP3, PTCHD1, ECT2, ZNF280D, NSUN5, DMD, PPP1R16B, MYO9B, NLRC5, CYP2R1, DCLRE1B, DNAH6, PPP1R3C, MAPK10, DHRS4, ARHGEF11, SPG7, OR51F2, SSMEM1, DIDO1, ZBTB17, PM20D1, CASKIN1, ZNF721, MYL9, GOT1, MECR, RANBP3, ARHGAP21, SATB1, NIBAN3, TJP1, RRAGC, DNAH11, OR51I2, RPS6KA2, USP9X, LAMB3, MUC6, ALPK2, NUP188, AFF3, TRIM38, FSTL4, FERMT1, UGT1A4, GALNT18, PCDHGA10, NECTIN1, SRRM2, TAF4, CUX1, DHDDS, ZNF513, ADAMTS12, ATG14, ZC2HC1C, SMYD5, C11orf65, ZBP1, EPAS1, ORAI3, COL6A2, PLEKHG2, PCDHGA3, PIEZO2, COL5A2, RGS12, FYCO1, TMEM117, GNL3, CYLC1, USP25, RPS6KA6, RBL2, ITPR3, PTPRM, KCNA4, CDC73, TYR, RNF38, HERC1, DNAH8, NEB, SAMD9, ZEB1, OXNAD1, MUC1, GAK, DNASE1, KMT2E, EML4, SMO, ZNF70, UPK1B, TSHZ1, ZNF141, OR5L2, ENTPD4, GTSE1, NIBAN1, DACH2, ADCY10, PTPRH, OR11L1, ITFG2, SPTBN5, GANAB, ZNF676, SND1, MYBBP1A, LAMP2, CNNM4, HMCN1, PTPRG, THAP12, ABTB2, CSMD1, STAT3, OR10G9, NLRP12, CUL4B, MED14, HRNR, NUP205, SPTB, KLF4, CARD11, LRP1B, CYP8B1, CPE, ANK1, OPA1, ROBO3, FARP2, OXSM, MUC5AC, CDH26, CDK5RAP2, IFNGR1, ZNF804A, ATRX, MYO3A, LRRC7, RBM10, GAB3, NES, FANCM, MELK, TASOR, ADAMTS16, MAGEE2, CTNNB1, CRNKL1, KNDC1, ZNF582, PCDHGA2, CDH2, SLC8A3, TMEM198, TUBGCP4, IQGAP1, NIPBL, PRG4, OR5M3, MST1R, ANXA11, SSBP4, SIGLEC1, DNER, TRPM1, SPTBN1, LATS2, VSIG1, CSPG4, RCSD1, PCF11, FOXO3, PERP, SECISBP2L, CTR9, OR5F1, SLC12A7, ASB15, MIB1, NLRP9, PAPSS2, BDKRB1, TMEM132D, ZNF521, CTSS, ENTHD1, ZIC1, CAMSAP3, KLB, COL3A1, TRIM37, ELOVL4, ANK2, SLC38A8, SPATA22, TP53, SIPA1L1, STAG2, GDPGP1, LTA4H, KBTBD12, LPP, TNFRSF9, PRSS35, FCGBP, IRS1, NFATC2, CPO, OR1C1, LAMA1, USP11, CFAP47, PHRF1, AKAP8L, MDN1, CARD9, H2AC6, PTPN13, ADRM1, USP8, CACNB1, ARHGAP30, ZNF208, ANKMY1, PCDHA2, USP28, COL1A1, AIFM1, FTCD, GLI3, SPATA16, VCL, RDX, HECTD4, SEZ6L2, RGS22, SASS6, GBA1, KMT2A, SPHK1, USH2A, HSD17B12, ANO3, OR4C6, TASOR2, UBR4, NDST3, EEF2, CCDC39, PHIP, SHQ1, PCLO, PPFIA2, TBC1D17, ZFYVE26, APOB, GIMAP1, WDR17, FAT1, ESR2, ARHGEF25, PLEKHH2, C1QA, KRAS, ST18, CLTC, COL5A3, TLK2, SMG1, HOXC4, ARHGAP32, RYR3, IRS2, PCDHGB7, HIF3A, OR4S2, PCDHB7, INF2, SLC26A6, JAKMIP1, TANGO6, ARMC3, SVIP, KMT2D, NUDT6, MED15, CBLN1, OSMR, ZNF616, DCLK3, COL23A1, ARMC12, RYR2, ARHGEF10, PDCD4, UBAP2, PPP1R26, FRY, ZGRF1, EFTUD2, KIF9, MYLK, CUBN, DISP3, PRAM1, MARK1, RPL4, TRPM6, YWHAH, OBSCN, HSD17B7, ALDH16A1, THBS2, ARSF, SEMA5A, WDR33, MUC16, MGA, IGSF10, SETD5, SYNE1, ATAD2B, FLT1, ITGAX, ICE2, MEX3C, TTI1, ZC3H11A, COMMD8, TRUB1, RAPGEF2, PCDHA6, PASK, DIP2C, NFKBIZ, SPZ1, PCDHB12, SDHA, CECR2, ZNF496, FAR1, PPP1CA, FOXG1, KEL, CD44, OR14A16, PHLPP1, XIRP2, DSC3, KLHL32, KIF26A, RIMS2, FBN3, THOC2, COL12A1, SPATA31H1
Column: Table_4.XLSX-pancreatic-Column_A_The_genes_from_the_database_DriverDb_and_their_number
Caption: and circRNA were marked in the network as driver and tumor suppressor triads, respectively (**Supplementary Table 4**)  Click here for additional data file

Genes (193): EIF5B, DDX42, HSPA5, UBASH3A, MED13L, CLUH, HMCN1, DNAH8, GOLGB1, PDE11A, MADD, JAK2, PTPRG, PPP2R1A, SRGAP3, PPP1R13B, TP53BP1, RIGI, ATP2C2, CRTC3, C3, TCF7L2, PHF3, PRDX1, CTNNB1, CANX, DNAH9, ACTG1, WDR33, TMEM88, ZW10, FRMD6, BLTP2, PLEC, MGA, DNAH2, SP1, SLC71A2, GAPVD1, ABRAXAS1, ATM, ANXA8, POGZ, BDP1, BLMH, ZC3H13, PRPF8, DST, PROS1, NIBAN2, DMXL2, RBM5, GOLGA3, PSMC5, UBE2O, FLNA, NAA25, BCL9, NUP214, BRAF, HP1BP3, LAYN, ENPP3, ATP6V1H, MET, EIF4ENIF1, ADAT2, GJA1, PLEKHA5, HTR7, EEF1A1, BRD10, LRBA, PPM1B, WDR75, FN1, DOCK8, PGM2, AP3B1, AHR, UBXN2B, KMT2C, BLTP1, RYR1, TG, JMJD1C, MACF1, USP33, HLA-DRA, NUP93, COG4, RBBP6, INTS2, ARHGAP15, KIF14, PHIP, RANBP2, PABPC1, GOLGA4, SPECC1L, ARFGEF2, MFN2, RPS6KB2, PIK3CB, VPS13A, PPM1D, KMT2A, MXRA5, SPATA31A6, CDKAL1, VDAC3, ABCC2, NUMA1, FBXL2, MAPK6, MAP3K8, COBL, NRAS, SHCBP1, GLRX2, EIF1AX, CEP350, SP140, YIF1B, ARID2, PGAP1, COL5A3, UBC, SDC4, GATAD1, SMC1A, SDC2, TERT, DOCK5, MED1, USP9X, ACTB, PTK2B, TMEM131, CHEK2, TPO, ZNF30, ID4, AVP, HRAS, CCDC30, SMC3, GRIN2B, MSH3, JRKL, EHBP1, CCNG2, KPNA1, GAB1, POR, LRRK2, BICC1, CPED1, DAGLA, RAB27A, RBM12B, ITGA3, AKT1, RC3H1, ULK2, DLG1, GRB7, MYH13, SPAG9, COIL, CYP2C19, APC, RPS2, TMEM26, C7, ROS1, OCRL, JUN, PRKD1, CUL7, RHBDL2, GCN1, PRPF38B, TTN, MKI67, KIT, ZFHX3, DOK1, STAU2, ADGRV1, CSMD2, FMR1, SACK1B
Column: Table_4.XLSX-thyroid-Column_A_The_genes_from_the_database_DriverDb_and_their_number
Caption: and circRNA were marked in the network as driver and tumor suppressor triads, respectively (**Supplementary Table 4**)  Click here for additional data file

Genes (12): DUSP5, TP63, CXCL10, ABCG2, BBC3, PGR, TGFBI, CDKN2B, AKAP12, DDB2, STAT1, RUNX2
Column: Table_4.XLSX-thyroid-Unnamed_3
Caption: and circRNA were marked in the network as driver and tumor suppressor triads, respectively (**Supplementary Table 4**)  Click here for additional data file

Genes (788): MMP1, PPP2CB, JADE1, PRDM1, CDK10, MAP2K1, STARD10, GCLM, LMNB2, TM4SF1, ROBO2, COL10A1, ATP7A, PDGFRB, TERT, RBM4, FUT4, SPRY1, PTX3, GFI1, BCL6, PIK3CG, CDK4, STAT1, TP53INP1, POLR3G, DAB2IP, IFI6, TMEM9B, HOXB3, LYPLA2, EPAS1, IGF2BP1, CCDC43, FBN1, PRDX1, PLA2G4B, WNK1, PCLAF, JAG1, HRH1, RAD17, BCL2L1, ACTB, BRCA2, USO1, GORASP2, TSPYL1, SOCS3, MAPK1, MERTK, PXN, RASAL2, SP3, SSX2IP, CPNE6, RREB1, ZNF302, KIF5B, CD47, HDAC2, RAB9B, PDK4, CDH1, ABRACL, PARP8, SOX4, MET, ID4, CCND3, PIGF, CYLD, PFN1, KIF2A, SPDEF, PSMD10, BMF, LPAR1, AKR1B10, API5, NLK, FGF1, CLINT1, ABL1, E2F1, PDIA3, FOXC1, PLCE1, CDK3, JARID2, GNG13, PARP1, MEIS1, VCL, SH2B1, FOXO3, ILF3, DDX17, FZD5, RACGAP1, LIF, AMOT, RAB24, ACVR2B, PREX2, CDC27, S100B, SCO2, HSPA5, FBXO8, SERPINB5, RAB28, SATB2, FOXA2, PAK4, FLI1, DPYSL2, LIN28B, NOTCH2, RAB1B, PTP4A2, FBXO11, HNRNPD, NAIP, PIK3C2A, RAN, C11orf65, CDKN1B, RASSF8, BARD1, IGF2BP3, ACVR1, BMPR1A, HMGA1, DENND10, OSCP1, CCL2, HOXA9, ZNF365, SCARB1, CDK6, FOXK1, NECTIN1, TSC22D3, MTMR14, GDAP1, IL18, NFKBIA, NFATC1, ISYNA1, E2F3, CCN2, MYO6, KCNJ2, HOXB5, FGF9, IFIT1, PLCG1, PTPRN2, SPTLC1, PDE4B, MYADM, HMGN1, MMP16, FMNL3, SLC39A8, FOXM1, ZFAND4, GBP2, ALPG, HOXA10, ADD3, TRAPPC2B, IKBKB, PIN1, TPM3, ZNF208, RTKN, ALDH3A1, SLC25A5, SMAD4, MAP3K13, SETD2, LASP1, RARG, ADAM17, ASAP1, ATF1, UMPS, EIF3A, PPP3CA, SIRT2, KCNN4, ERG, TEAD4, IGF2, FGG, HPSE, HOXD3, BTK, CCND2, CHL1, MSMO1, EHD2, NLRP3, LRP1, STAT3, FZD2, ARF6, PDGFD, NOX4, SOX9, EGFR, PDCD6, TSPAN3, DHFR, MFF, KRAS, NRN1, CEP19, RSU1, BTG3, VPS51, SIRT3, ZNF217, TLE1, MUC1, ARTN, IER3, CCND1, BRMS1, GMFB, FGB, MAP2K4, PMAIP1, NRP2, MCL1, JUN, PPM1D, MYO5A, SNX24, PSME3, SMARCD3, ANK2, LRP4, PHLPP1, CDKN1A, EZH2, PIK3CD, NIT1, SOCS1, RB1, BDNF, DAP, CDH2, PTP4A1, ANG, TPRG1, ILK, MCM10, RBMXL1, ITGAV, ARL6IP5, ZFPM1, PLAUR, TRIM29, CNOT8, ABCC3, IFIT2, CD44, ABCB1, CDC25A, TRIM33, MACC1, CAMK1D, SCN5A, SELE, TCEAL7, TNC, PRKAR2A, FAM3C, TIAM1, BACH2, EYA4, TP53RK, IFI27, TP63, FMN2, NFIA, CDC14A, PRKCA, PTPA, NR1H4, CBL, PADI1, KDR, UBE2Q1, RELA, MTHFD1, CAV1, EGF, MAP3K8, LRRC4, TAB3, MYOCD, AANAT, CDC42, GALT, FLOT1, CD274, SCAI, CFTR, SERPINF2, ELAVL1, BANF1, CREB5, IRS1, CCL3, CDK2, PIM1, NRP1, NDRG2, SMAD3, COL4A1, PROP1, SRCIN1, LOX, MAP3K11, CXCL8, TYMS, ICAM1, ITGB1, HPN, ZNF148, GLI1, CBLL1, AKAP12, RHOB, KIF20B, NR0B1, CES1, SKP2, CYB5A, MSH3, SLC7A5, MAD2L1, DAAM2, IL24, PHF20, ERCC3, NDRG1, CDC7, NID1, NFKB1, MAP3K7, RAF1, BCL2L11, ERCC4, DDC, UBE2F, TRIM8, PAK2, RAP1A, CXCR4, CISH, FRAT1, TGFB2, ZEB2, LRG1, LMTK1, FGF2, PIK3R3, TIRAP, MIS12, CD9, MEST, UBE2A, STMN1, SMAD5, SPARC, LAMC2, IGF1R, THBS1, DDX6, SNAI2, IRF1, ERBB2, TWIST1, APH1A, COL4A2, MAFB, EGR1, BBC3, RFX1, YES1, KREMEN1, AKT1, DAPK2, GCM1, CYP19A1, BAX, MBD2, CDS1, SET, SMURF1, SIRT1, COL3A1, ITGB8, DNMT1, PRKD2, MYD88, ING5, APLN, IGFBP5, FGFR1, MMP23B, NSUN5, MTDH, FOSB, TJP2, SFRP4, MTSS1, ITGB3, TGFB1, PKLR, VDAC1, CDX1, SLC2A4, EPN2, SOX11, STAT5B, MEF2C, IL6, TFF2, DTD1, THEMIS2, DR1, SORL1, PCDH8, FUS, MAP1A, MYB, ATF6B, SOCS6, MMP7, MITF, CASP8, PTBP2, BIRC7, SOX17, CD40, CREB1, LIFR, MAP3K3, TBK1, TP53BP1, ATF4, GRB2, TYR, TOX, SMARCD1, ALMS1, AR, STAG2, ITGA5, NGFR, CARM1, KLC1, PHACTR2, TCEAL1, PTPN6, FOXO4, FGF20, RPS6KB1, BRCA1, MMP10, TAF4B, IFNG, PLD2, DIO1, WIF1, DCBLD2, EIF4E, FOS, ILF2, BRAF, NTM, DPYSL3, DFFA, VEGFA, RPA1, RAB12, HELLS, MTA1, HECW2, DLL4, ATG5, EPB41L3, ANLN, TMOD3, ECT2, CASP7, MMP2, ABCC1, FOXF2, MYRF, MT1X, COL5A1, COXFA4, KIF21A, TRIM68, IL1R1, PTK2, CCNE1, NACC1, NCOA6, DLG5, NTRK3, RAD51, RBFOX2, MTA3, SCRIB, LMO2, GSK3B, SIAH1, PTP4A3, CHEK2, CPSF1, BMI1, SWAP70, KMT5A, TCF4, IL1B, BIRC5, PEBP1, AKT2, UQCRFS1, SP7, WDR6, SERPINH1, XRCC5, TP53INP2, YAP1, NEK4, FSCN1, MAP2K6, PDCD4, ZBTB18, MED16, ATP1B1, SENP1, SERPINE1, KLK10, SNAI1, PHF10, SNX1, RECK, BTRC, TFPI2, CBFB, MAP4K2, RUNX3, TAP1, GOLM1, ATM, NR2C2, FOXO1, AGR2, RAC1, CPEB4, GRM4, PTGS2, TGFBR2, PKM, CBX7, DICER1, RDX, ARPC5L, BCL11B, DLX5, ABHD17C, NRAS, ERBB4, FBXW7, KLF10, KHDRBS1, SMAD7, GCLC, SSRP1, SPRY4, PBX3, LRP6, CHEK1, SP1, NOTCH1, WNT7A, LAMTOR5, GOLGB1, SRSF2, SOCS7, YY1, EFEMP1, SRSF1, ARF4, ALOX15, SRGAP1, FOXJ2, FCER1G, FXN, GDF5, TAL1, SERINC5, DPH1, ULBP2, CRKL, ZFP36, RAP2A, DKK1, NOB1, ARRDC3, PIK3CA, CXCL2, POMC, MAT1A, FZD7, NFE2L2, PLD1, NANOG, MYC, PLK1, MMP9, MMP12, NOVA1, NIPSNAP1, RXRB, SP2, ANGPTL1, P4HA1, CLOCK, ELF2, FGA, UGT2B17, ALCAM, PIPOX, CHIC2, IRS2, HIF1A, TRAF2, NEDD9, NOS3, SECISBP2L, CCNT1, SRC, SMO, BCL7A, SERPINA3, TP53, SMR3B, KRT7, NFIL3, STAT5A, KEAP1, CKAP4, IKBKE, TPD52, HAX1, CNN3, BNIP3, ABCE1, FOXA1, TWF1, F11R, CNR2, DTL, PEX13, PRPF38A, IGF2R, SMAD9, ZNF175, SEC24D, PAX6, HSPA4L, CHUK, GAB1, WNK4, BCL2, TNF, S100PBP, EDNRA, H3-3A, CYC1, HLTF, NAMPT, TNFSF13, WEE1, MMP14, MDM4, DOHH, KLF4, CCN1, SEMA3A, CAPRIN1, PODXL, RAPH1, RASGRP3, SNCA, KLF9, RUNX2, NFYA, CAPZA1, AP1G1, TSPAN6, HDGF, TCEAL9, MCM2, HNF4A, MTA2, KRTAP5-9, CRYBG1, PON1, ANGPT2, KLF5, MDM2, XIAP, TUSC2, TUG1, SOX2, REL, MYL9, ROCK1, CTNND1, HMGA2, NUDT1, TET2, PHLPP2, FHIT, COL5A2, HTR3E, TBC1D9, SMARCB1, SEPTIN10, MGMT, ADCY6, CASK, ZEB1, SPTBN1, XRCC2, SMAD2, SAMD5, PTEN, IDH2, POU5F1, NFIX, BCL2L2, DACT3, HGS, TRIB1, CASP3, AZIN1, IFNB1, UVRAG, RAB22A, ESR1, MIXL1, PAK1, JMY, PPP2R1B, RB1CC1, CLIC1, CD82, AP2M1, DKK3, CD28, HDAC11, CADM1, RGS5, EZR, HOXD10, HSP90B1, MTOR, ESRRA, ETS1, CLDN1, CUL5, PFN2, SIAH2, RASA1, RNF183
Column: Table_3.XLSX-HNSCC-Unnamed_2
Caption: cancers for this study. Hence, the number of circRNA–miRNA and miRNA–mRNA interactions were reduced (**Supplementary Table 3**)  Click here for additional data file

Genes (610): PLAUR, IGF2R, RTKN, CASP3, SNAI2, HOXC13, E2F3, AKT2, EIF2AK2, LIF, SPRY3, WASF3, ILK, AGR2, NCSTN, CCNF, ABCB9, PTPN13, TIMP1, ABCG2, DAB2IP, APH1A, RASA1, ALOX5, MYOCD, BCLAF1, NEDD9, SOX5, ELF2, SERPINA3, SMAD7, ABL1, PHLPP1, STAT3, TP53RK, RDX, BCL11A, RUNX2, LAMC2, CXCL12, CDK1, IL24, RHOA, DENND10, IGF2BP1, CD44, PDE4B, PIGF, GOLM1, WNT1, CPT1A, PKLR, CD276, FLT4, SAMD5, NECTIN4, RSU1, MTDH, SATB2, FRAT1, PTEN, GCLC, TBC1D1, RPA1, CDKN1B, FZD3, SWAP70, MT1X, EIF4G3, MGMT, S100A4, UBE2Q1, BBC3, POU5F1, RHOBTB1, IL1B, SLC1A2, TP53, TYMS, PER1, CXCR4, IGF2BP3, MAF, FOXO4, UGT2B17, IRAK1, LYPLA2, DNMT3A, EGR2, TNF, SELE, IGFBP5, FGF20, PARP1, JAK3, AKR1B10, ARHGEF19, TUG1, CPEB4, ROBO2, NCAM1, PPP2R2A, KRT7, GPHN, KLF13, BAX, FOXO1, RBX1, GDA, HNF4A, FOXM1, IFI27, KMT5A, RREB1, MSH3, DLX5, ECM1, SP1, BNIP3, MCM2, PREX2, PRKCD, HIF1A, MDM2, TCEAL1, NOTCH2, RASD1, BRAF, ANG, FANCM, ALDH1A3, ALPG, IRF1, SYK, CTNNB1, TPRG1, ERBB4, FCER1G, PLK1, CYP19A1, CRYBG1, C1QBP, CYP1B1, MST1R, MFF, CDH1, SMO, IL6, CHD1, ARHGEF2, TYR, HPN, PARP8, MACC1, USP1, ALB, C11orf65, NOVA1, CBX7, CD40, PDGFD, SCAI, FGF1, SMAD3, FZD7, GPC1, PTPN12, MRPS27, ACTB, CCN2, SLC39A8, TMEM9B, IFNG, GBP2, FLI1, PPP3CA, NSUN5, SPTLC1, DAPK2, DTD1, MMP14, NOS3, SPRY1, RECK, ABRACL, THEMIS2, CEP19, PDK1, SIRT1, KDR, YWHAZ, SMAD4, HSD3B1, RAB10, ROCK1, SMAD2, ZBTB2, RAC1, MMP1, FBXO11, NOB1, DLG4, CDK2, ZNF148, MPRIP, KIF21A, YY1AP1, SOD2, HDAC4, SDHA, AP1G1, DACT3, NOTCH3, IRS1, FOXJ2, PDIA3, PRDX1, CD28, NFKBIA, NFAT5, AZIN1, GAPDH, IL2, FSTL1, ITGA9, FANCA, IFNA1, EDNRA, NPAS4, IFI6, EPAS1, SPRY4, TNFSF13, SPHK1, ST6GAL1, RORC, HOXA9, CREB1, CISH, KRAS, PSEN1, BAP1, TIAM1, ERBB2, ABCC1, SPTBN1, LIN28A, TNFRSF11A, MYC, PPM1D, ANLN, FGFR1, RAB27A, PTGS2, TRAF2, NLK, GMFB, BCL6, IFNB1, EDEM1, NDRG2, AR, PMAIP1, FAM3C, NF1, FZD5, CDKN2A, L1CAM, LRP5, ITGA5, APOB, CIP2A, DFFA, CSNK2A1, PRDM1, TERF2IP, ACVR1, PHF10, PAK4, FGG, LIFR, MAPK1, XIAP, ETS1, MUC1, NTRK3, SEC23A, FBXW7, BCL2L2, MYO6, ITSN1, PADI1, RASAL2, IL4, ID1, DDX17, KCNQ2, CTNND1, IL10, MYD88, GAB1, DNMT1, ACVR2B, MTPN, PKM, SETD2, COL4A1, MMP7, CLDN1, EYA4, MAP4K4, HDAC1, PODXL, KLF10, TLN2, JAZF1, EMSY, TP63, SERINC5, PLEKHA1, DDC, NUDT1, COXFA4, SOCS6, PTPN6, FOXO3, LAMTOR5, FGF8, GJA1, TCF21, MAP3K8, E2F2, RPS6KB1, HNF4G, MTMR14, MCM5, CCND3, FZD8, BIRC5, MAPK3, MLH1, SOX9, SLC25A5, RBMXL1, YY1, DMD, GLI1, MYB, CBFB, ITGB3, KREMEN1, CCND1, MSI1, FGB, DKK1, E2F1, PIK3C2A, CD9, ADD3, SOCS1, BCL2, RAN, PLCE1, TP53INP1, CCNT1, EGFR, FSCN1, AKAP12, SET, PIK3R1, RAPH1, ANGPT2, TGFB2, FUS, HNRNPA1, FZD2, STK40, CDKN1A, TMOD3, JAG1, CAMK1D, SH3GL2, CCN1, IL18, SIRT3, MTHFD1, HLTF, CDK6, STMN1, TSPAN6, ALDH3A1, MZF1, FOS, XRCC5, SOX4, DOCK1, KLF4, SLC7A1, TBXA2R, TNFAIP3, MTA1, PHACTR2, LATS2, SP7, ABCB1, JAK2, GNA13, PPM1F, ADIPOR2, COL5A1, TCF4, RUNX3, FASN, CLINT1, NRP1, MET, NAIP, SPRED1, GDAP1, FHIT, PTGER2, MAT2A, SPDEF, IGF1R, SRC, ABHD17C, KDM5B, MTHFR, CD34, UVRAG, GCLM, SERPINE1, NRAS, SFRP4, PROP1, IRS2, MCL1, BMF, ENPEP, PAK5, HDAC2, ITGB1, HMGA2, JADE1, GSK3B, ID3, SOX2, BSG, DICER1, RAP2A, KLF5, ATF6, ARL6IP5, LEPROTL1, P2RX7, PXN, MMP16, ARPC5, CCDC43, ASAP1, SOCS7, PIK3CD, ZEB1, MMP2, PDCD4, CD82, F11R, CCND2, CDH2, LDHB, HMGA1, YES1, PLA2G4B, BMP1, SOCS3, NFATC1, CRMP1, NFE2L2, PBX1, PPM1A, AKT1, PDGFB, SMAD6, ATM, CXCL8, FGA, SSX2IP, PRKCE, NIPSNAP1, HIF1AN, RELA, HDAC11, TLE1, AGO1, SLC7A5, MYRF, CYC1, MAP3K2, CCL2, CDC42, PPP2R1B, ESR1, LMTK1, STAT1, ARID1A, TJP2, MEST, MMP11, FASLG, CFTR, ADAMTS1, SNX24, BAAT, ITGB8, CREG1, EZH2, BCL2L1, DUSP6, MAP1A, MYCN, ZEB2, TRAPPC10, BIRC7, HTR3E, BID, GCM1, ARF6, HBEGF, CDK4, ABCC4, HPSE, PLCG1, MMP10, TIMM8A, SCNN1A, TPM3, HIPK3, PTK2, CTBP1, TWIST1, FOXP3, VPS51, ERG, GIT1, SOCS2, NOTCH1, YAP1, STAG2, SENP1, SRGAP1, EYA1, HDAC6, PTP4A2, ELAVL4, CD274, MAP3K5, FXN, FGF21, CDC14A, C1QTNF9, MMP9, MMP12, PLAG1, MAP2K4, POMC, STUB1, BACH2, BMPR2, SPRED2, GADD45A, EIF4E, RAB1B, DDX6, ADAM17, PPM1B, CDH5, VEGFA, IL25, MAP2K6, NANOG, SGPP2, MYBL2, MYO5A, EP300, DPYSL3, BMI1, FOXA2, ICAM1, BMPR1A, PAK1, TLR3, LRP1, GRB2, TLR7, PIK3CA, ABCE1, TGFBR2, IKBKB, LCOR, JUN, MIXL1, NUMB, TGFB1, DEPTOR, RET, SOD1, BCL2L11, SPARC, TACSTD2, CCBE1
Column: Table_3.XLSX-Gastric_cancer-Unnamed_2
Caption: cancers for this study. Hence, the number of circRNA–miRNA and miRNA–mRNA interactions were reduced (**Supplementary Table 3**)  Click here for additional data file

Genes (1006): KRAS, APOA5, IGF2BP3, PINK1, CCDC6, SLC6A8, DAB2, LIN28B, GNAI2, RECK, MAP3K11, PLK1, CD274, MYH9, CCBE1, CCNG2, KPNA4, MEGF9, UBE2H, TBC1D9, LCN2, AQP1, OLFML2A, PKD1, TCF4, ANK2, DUSP1, MYCN, BMP7, EWSR1, GRHL1, DIS3L2, MTSS1, NKD1, FBXW7, FRAT1, CAB39L, LRP1, PAX6, TGFBR1, FOXO1, MXI1, L1CAM, GSE1, UHRF2, PRKCD, SFRP1, S100A1, HMGB1, CNOT6, IGF1, CYP19A1, KEAP1, CRKL, DNMT3B, FAM3A, MTDH, PAK1, LDHA, BNIP3, CREB5, BDNF, ATP7A, STIM1, RHAG, CASR, MAPK8, ARG2, PDGFRB, BMPR1B, MBD2, SEMA4D, NAIF1, SLC25A5, TET2, MYB, RUNX1, MAFB, IRAK1, EIF5A2, DNMT3A, FGB, IFITM3, AKT3, EMP1, CRYBG1, MAP1A, ALB, AKT1, LAMP2, CDKN1A, CAB39, RARA, EPSTI1, PDCD10, QKI, MZF1, PTK2B, PHLDB2, ABL2, XRCC5, COL1A1, HMGA2, KLF6, ADAR, PDE4B, SRSF11, ZEB2, ESRRG, RAB27A, TRIB2, TRPC5, CPNE3, MET, CCNG1, PIM1, VLDLR, COL7A1, COL6A2, TNFAIP8, EIF3A, IKBKB, RAB3B, PHACTR2, CHMP2B, LHFPL2, RAB15, FOXG1, TFRC, PPM1K, HNF4A, PPARGC1A, BMPR2, HOXD8, IRS1, THRB, SRF, SRSF1, PTMS, GSR, IL36R, CTNNB1, ASCL1, ARID3B, RXRA, LEF1, IFNG, MYO6, MMP16, ARPP19, INPP4B, SETD2, LRRK2, SERPINE1, EVI5, FXN, DAPK2, EPHA2, MPL, CLDN10, NR3C2, GRB2, ERCC2, HDAC2, TET1, FZD4, ALPK2, ISG15, PTK2, CASP3, PROX1, MMP15, TUSC2, HDAC5, SYK, SOCS3, LOXL2, VEGFA, MITF, MMP24, EDEM1, BCL11A, NCOR2, STARD10, CDC6, LEFTY2, MX2, PTGS2, DOCK3, BID, MAT1A, PSMD10, CDC34, E2F2, SLC2A1, PKM, SUFU, TXNIP, POMC, IFI27, RGS2, FKBP5, CASD1, UBE2L3, PTX3, CDKN1B, OLFM4, CPEB4, MECOM, SOX9, SND1, MALT1, BMP6, DDB2, VPS51, BCL2L1, USP35, MAP4K4, SP1, SIRT1, FBXO32, BTG3, CAPN5, MAPK3, MMP2, ARHGAP5, GIT1, ADAM10, WNT1, DNMT1, SMN1, FERMT2, NKIRAS2, KLF4, MTHFR, ADAM9, TAB3, AKT2, NOS1, AP3B1, TMEM132A, CALM1, DLG1, SPIN1, FBN1, PDCD4, IGFBP1, TLR4, ITGB2, WASF2, SNAI3, RRM2, ATF4, H3-3B, IFIT3, FANCM, GDA, SENP1, CDK4, REST, NID1, DMAC2L, SPAG9, EXOG, CDK6, SH3GL2, NCOA1, TGFB2, CNOT6L, EIF4EBP1, TNFAIP3, IL1RAP, MYC, MAOA, RIT1, FADD, SUZ12, REPS2, TRIM27, NOB1, NOTCH3, TAC1, ABCB1, BECN1, NOTCH2, ABCG2, HAX1, TBK1, BCL6, CALN1, SLC20A1, RAP2A, STARD13, ALCAM, TGFB1, DRD2, CXCR4, PIN1, HIPK2, AURKB, MEIS1, FGFR1, HDAC4, MAP2K7, CCR6, LRP5, NANOG, WEE1, STUB1, FOXA1, STAT1, KIF1B, KPNB1, SPARC, ICAM1, TUBB2A, ROCK1, TRAF6, TMED7, PPARG, CYP7A1, COL5A3, FZD7, PIK3CA, EGFR, NIBAN2, KDM5C, NOX4, KITLG, CTNND1, IBSP, PARP1, ADAM17, LOX, POR, PRPS1, B4GAT1, MTHFD1, TWIST2, ZFP36L1, HOXD10, SLC45A3, STC2, SEMA6A, CDKN3, JAK1, GRN, RAF1, EZH2, EED, MCL1, TCF7, DR1, CASP9, SNAI1, ACLY, RHOU, PDIA3, MAT2A, XIAP, TUG1, AMMECR1, LEPROTL1, BCL2L12, AXIN2, CDKN1C, DAB2IP, NR2E1, MMP13, CASP7, MAF, WNT4, ENDOU, SORL1, TGFBI, TGFB3, PLXNB1, XRN2, BMP4, MMP14, IFIT1, RGS5, LAMC2, UBE2I, COL1A2, XBP1, FOXM1, HSD3B1, DYRK1B, KCNH2, LMTK1, TERT, PKLR, AQP4, GJA1, SIAH1, DKK1, PPM1E, HTR1A, NCOA3, ARL2, ITGA5, SIRT7, TAL1, PROP1, IGF2BP1, TSC1, PDK1, MSI1, BUB1, MACC1, ELAVL1, NOD2, IFI44, GALNT14, CCNYL1, SRGAP1, ING4, MAP3K7, DKK2, ZNF350, CCND2, GATA2, MDM4, CFH, RAB34, FOXO3, CDH1, EMP3, GAS1, HIF3A, TRAF2, THBS1, RHOC, ADGRA2, SMAD4, BCL2A1, SOX12, MMP11, MEN1, S100B, GPS1, LIFR, TRIM22, RTN2, SRGAP2, COL3A1, DLX5, YWHAZ, SRC, PDGFRA, PRTG, CUL4A, ERBB3, TGFA, WDR26, JAG1, ENG, TWIST1, NF2, KDM2A, FRAT2, BMI1, PDGFB, HSPA5, SLAIN1, HTR2C, RASA1, HDGF, MAP2K5, NOTCH1, LIN52, MMP1, SSX2IP, TOB2, DEPTOR, LGALS1, SLCO1B1, FOXP1, MMP8, ARPC5, ITGA9, CYFIP2, HMGCR, HDAC6, DCSTAMP, ITGB1, WDR77, PARD6A, NTRK3, PBX3, LOXL4, BLCAP, CCN1, DUSP2, ZNF608, COL6A3, HSP90AA1, RIOK3, BAAT, ZBTB10, TNFRSF10B, CAMKK2, RARB, DDR1, ST6GAL1, NOMO1, SOS1, RAX, TCF21, SAMD9L, SYT12, MIF, PIK3CG, LZTS1, COPS6, VCL, HIF1A, GALNT7, VAMP5, HOXA10, SMO, GNG13, BIRC5, SNX19, NES, PTPRD, GALNT4, ATP8A2, TFF1, THBS2, KLF13, RAB5B, FGF1, PTEN, APC, ZNRD2, LFNG, MAT2B, ELF4, TYR, ITGA6, CARD11, KLF8, HSPA1A, TWF1, MRC1, SLIT3, MYOCD, SNTG2, CYLD, FAF1, STAT6, SLPI, PLAUR, PLCE1, SOX4, UBR5, ID2, NRP2, ERBB4, SLC6A4, DICER1, PPP1R13B, RCBTB1, CCL5, ZNF117, AQP3, RCC2, TRAK2, DOCK9, SLC39A8, CNR2, IGF1R, RAB1B, B4GALT5, RBPMS, KIF22, SPP1, CDKN2D, CXCL12, ITGB3, FLOT1, CCL2, SP4, DYRK2, PA2G4, GALC, RHO, LAMC1, C1orf21, IL6, WNT3A, PRKCE, CEBPA, KLK10, MAPK1, SP3, MST1R, RBAK, RAB5A, LASP1, IL2, SNX24, TRIM24, FOXN1, VDAC1, ETS1, ANGPTL4, CPD, PLCG1, NKX2-1, BRCA1, DPYD, AMFR, RMND5A, OASL, PHB1, TFPI, FASN, ARID3A, TAX1BP1, ACAT1, ROCK2, ITGAV, DCBLD2, CLIP4, LGALS9, BMP1, MTUS2, KDM2B, RYBP, MEF2C, SMR3B, NF1, IRAK2, IRF1, ARHGEF3, AGO4, RSAD2, MMP3, LAMP1, SFPQ, PATZ1, OTUD7B, TCEAL1, PER1, AGO1, YWHAQ, CCR9, SIKE1, STAT3, SLC7A11, MMP7, MTCH2, RAB11A, ENDOD1, KLK6, IFI44L, ZEB1, CPT1A, H2AX, ADAM12, EDN1, GPR55, CBX7, BANP, TNRC6B, CADM1, CXCL2, MAP3K8, GDNF, SERPINH1, PRODH, PREX2, SOX7, ROR2, BMP2K, RAC1, ATG5, MTA1, MDM2, MECP2, COL4A5, ESRRA, HAS2, PSAP, COL4A1, NR2F2, NRP1, NFIA, ZBTB7A, FH, SNAI2, SOCS1, SERPINB9, RGS13, CENPF, RAB8B, COL4A2, TARBP1, FRZB, MXD1, TBX21, IGF2, CPM, CRISP2, PTGES2, MTUS1, SRSF10, CSF1R, DIXDC1, HRAS, RUNX2, SMAD3, PIK3R1, BAK1, PDGFC, SPATS2L, FZD5, CASP8, FARP1, IRF5, PTPN11, NFATC3, NAA10, MAP2K3, CYP8B1, USP14, ACTR10, TCL1A, CD34, CD9, CCND1, CEBPD, CD44, FGG, BCL2L11, OXTR, LEFTY1, CXCR2, TRIM71, MYT1, HPSE, CDC42, SMAD2, TLR2, MUC1, RASAL2, IL6R, ZC3H12A, BTG2, RNF11, PPARD, MASP1, PPARA, RAVER2, NRAS, MMP9, EFNB2, COL2A1, PDS5B, POU2F2, TTK, NTRK2, TGFBR3, SEMA7A, RHOA, HAT1, E2F3, GATA3, NEDD4L, CIT, CCND3, SLC5A5, AR, BAG4, CPNE7, SLC7A5, CD276, COL10A1, PAPPA, CCR7, MAP3K2, CD151, KHDRBS1, GPHN, ARF1, EGR3, GAPDH, COL4A6, BCLAF1, NUMB, STON2, NEUROG1, VIM, HPGD, FSTL1, B4GALT1, TG, KCNC1, PHLPP1, IFIT5, TRPS1, YAP1, FN1, TM4SF1, BSG, CYP4Z1, PTPRJ, DPYSL2, TDG, NEFM, IL32, APAF1, HBP1, MAP2K6, CDKN2A, MAP3K1, IL3, MSH3, GLI1, PRKAA2, ABLIM3, CDC27, GIMAP4, DMD, ABCC1, GSK3B, RAB40C, IL13, HDAC1, NECTIN1, POLR3D, SOCS5, MTOR, PRKAA1, FOSL1, FAS, OSR1, KLF17, TP53, RB1, ETNK2, PLA2G4B, ZNF513, FOXC1, HSPD1, CASP2, SIGLEC1, FOXQ1, BTG1, DLL4, NFAT5, BAG1, SP7, HK2, PFKP, LRP2, MTA2, CNN3, RAP1B, PGGT1B, ERBB2, RPL11, UHRF1, GNAI1, DNAJB11, CCNA2, ATF2, OSBPL1A, KCNQ2, TRAPPC2B, COL5A1, RFX7, AHSA1, DAZAP2, BGLAP, CDK9, RCOR1, ROBO1, FOS, IFITM1, IL1RN, MGMT, ECM1, BACE1, PHLPP2, CDK1, SMAD5, CD40LG, CPPED1, LPIN1, TFAP2C, CCN2, COL5A2, BAX, CDK2, NFE2L2, GADD45A, ACVR1B, PAX3, PTP4A3, LDLR, CXCL8, MTA3, APP, FABP4, NET1, COPS8, S100A12, RAB14, NT5E, CARD10, ARHGAP10, PLAG1, CD80, STMN1, NCOR1, PLIN2, SET, RNF43, SPAG5, IMPDH1, NMI, ONECUT2, FGA, ASF1B, TIAM1, DSC2, CYC1, COL15A1, EGR2, PRDM1, IRF7, CREB1, BCL2L2, MAP2K4, STAU1, E2F1, BCL2, POU4F2, IRS2, FOXE1, COL21A1, CSGALNACT2, DAPK1, LTF, PDGFA, ACVR1C, EID1, TGFBR2, HMGA1, LPL, RELN, NFKB1, HSPB6, POSTN, CTNNBIP1, MT-CO2, MYCBP, HNRNPDL, NR1I2, FKBP4, CDX2, MICA, RUNX3, MID1, ITGBL1, LIN28A, MAPK14, GAB2, CXCR6, SOX2, FASLG, ABCA1, LRP6, TNF, LAMA2, ESR1, MOAP1, MTFR1, CCL7, CLEC5A, SLC16A1, PPP1R1C, CDH2, NASP, FSCN1, RHOH, SDC1, TEF, PPIC, CD40, CSNK2A2, WNK1, TGIF2, PPP2R5C, PLEK2, JAK2, HES1, VDR, SPRY2, SEC23A, TACC1, KMT5A
Column: Table_3.XLSX-Liver_cancer-Unnamed_2
Caption: cancers for this study. Hence, the number of circRNA–miRNA and miRNA–mRNA interactions were reduced (**Supplementary Table 3**)  Click here for additional data file

Paper: PMC8149909 (part 3 of 5)
